Source: Rummagene, which extracts columns of genes from supplementary tables. Genes are given as human symbols even where the study used another organism, and not in the table's order.

Genes (5): CCL5, CXCR6, FCER1G, IL18, TNFSF13B
Column: ijms-26-09920.nxml-Table_2-Gene; ijms-26-09920.nxml-Table_2-Ensembl_IDs

Paper: PMC12563952
